Gene lists read by software from the paper's tables and supplementary files (Rummagene). Names were converted to human gene symbols, whatever the organism studied; row order is not kept.

Genes (8): UROD CAPG ZDHHC12 ZNF362 ISOC1 UBE2C MFSD12 OS9
Column: 11_2026_2375_MOESM1_ESM.docx-0-Primers

Genes (6): NOS2 UBE2C NLRP3 IL10 TRIM21 FOXP3
Column: 11_2026_2375_MOESM1_ESM.docx-1-Primers

Paper: PMC13658370
